Paper: PMC12797405
Source: Rummagene, which extracts columns of genes from supplementary tables. Genes are given as human symbols even where the study used another organism, and not in the table's order.

Column: 13041_2025_1266_MOESM1_ESM.xlsx-schizo_mHb-list-Huang_et_al_2014_Additional_file_2_1471-2164-15-59-56-S2
Genes (216): INA AHCY DAO BLCAP PIGU CPXM2 ARHGEF1 ST13 MRRF TUBA1A CLIP3 PPM1A LIMS1 FYB1 MSRB2 ECE2 NRXN1 CKB CLMN GRIK4 LMO2 SLC22A17 EGFL7 NDE1 IFT54 NPPA PTEN IBA57 SEC24C SNCG CNTN1 ABCA2 MBTPS1 DOCK5 SLC20A1 MXRA7 CALR CDC25A RGS16 NMNAT2 BICD1 CANX LMTK1 INTS7 H2AZ1 ZNF106 ALOX5AP HSD11B1 GRIA1 CSNK1D HSP90AA1 FBXL19 HMGB2 CSPG5 RTN4R GPR3 NCDN MYLIP DGCR2 FOS TXNDC5 NECTIN3 AGPAT1 DRC3 RAI2 GADD45G MOBP PFKFB2 SPTBN4 PLEKHB1 FNBP4 EIF2B5 EED MAP4 HTR4 SOX6 ANGPTL6 TRAF4 SFRP1 GPHA2 BMP4 KDM3A CD93 GRIK2 LMO3 MYL12B KCNT1 MRPL38 PAX6 TFG APLP1 SMYD4 COX20 COG2 AP3B2 LYPLA2 PSMA5 PACC1 ITIH5 NTPCR ARHGEF10 HPCAL1 RXRB POMGNT1 LTA4H GAB2 GABRA5 ENTPD4 GFAP CITED1 GRIA4 MCHR1 SAFB2 SCRT1 SNAPIN DDC TCHP IL1RAP NDUFS7 ANGEL2 WDR26 DDR1 CD320 P2RY13 EGLN1 ARPC2 JMJD6 PPP1R16A ELOVL1 LRRC61 KCNJ13 PDZD9 SLC3A1 PRDX2 ARF1 SLC25A5 PLCB1 RPL27 CMPK2 ASB13 TGFBR2 PIP4K2A CPLX1 ZDHHC8 SNAP25 GSTP1 SLC35F4 PIK3R2 RBP1 RECQL4 RCOR3 PFN2 POLR2L WFS1 SYCE2 SYT3 ALG14 CACNA1G CCDC60 PDLIM2 RBM47 NUDC FRS3 RBM6 XRCC1 NOTCH3 MFSD1 DBI ALDH1A2 APC NDUFV2 FABP7 MRPL55 SOX12 CAPN12 TYRP1 MAOB BMAL1 DNAJB11 CMC1 PARVG WNK2 PYCR2 AAAS TREX1 WDR5 GPC6 PLCB3 CRELD1 PLEKHA8 STIM2 KIF5B CHRM1 CNEP1R1 DOK4 ARL6IP4 CAPZA2 RNF26 RASSF7 CYLD PBXIP1 CNTN2 ALDH5A1 ITGB2 GNAS RAB2A LYPLAL1 ATP8B2 ATPSCKMT CLPB XBP1 ACAP2 RAB27A POLR1F SNCA COX4I1
